Paper: PMC2659545
Source: Rummagene, which extracts columns of genes from supplementary tables. Genes are given as human symbols even where the study used another organism, and not in the table's order.

Column: v1.xml-Table_1-Gene
Genes (11): GAPDH PTGER3 MMP3 MMP1 ADAMTS5 MMP14 IL6 PTGER1 MMP13 ADAMTS4 PTGER4
